Source: Rummagene, which extracts columns of genes from supplementary tables. Genes are given as human symbols even where the study used another organism, and not in the table's order.

Genes (40): TUBB2B SEZ6 TUBA1B RBP3 TMSB4X FSTL5 HBB RELN COL1A1 CA1 SH3D19 MB RARRES2 FAT2 MYH11 SERPINA1 COL3A1 PON1 RNPEP NME1 GAPDH CALML5 CTSB TNR ENDOD1 NID1 CKB INTS6 NEGR1 MCAM S100A9 RBM44 S100A7 SDCBP LGALS7 SERPINB4 MOG CA3 DOCK10 KRT14
Column: fonc-15-1511594.nxml-Table_1-Gene_names

Paper: PMC12058659
